Paper: PMC11586129
Source: Rummagene, which extracts columns of genes from supplementary tables. Genes are given as human symbols even where the study used another organism, and not in the table's order.

Column: bbae610.nxml-Table_4-Protein
Genes (11): CCL13, CCL3, CCL8, CD5, CD8A, CXCL5, IL10RB, KITLG, LTA, TGFA, TNF
